Gene lists read by software from the paper's tables and supplementary files (Rummagene). Names were converted to human gene symbols, whatever the organism studied; row order is not kept.

Genes (105): IQSEC3 BACE1 ATP1B1 TSPAN32 DDIAS MME HHIPL2 SYNGR1 HOXC4 LZTFL1 SAMD12 PLAAT3 ZDHHC8 STPG1 UNC5B GALNT2 AWAT2 HIBADH LRRC49 IGF1 PSPH NFIA CYP2U1 CEP290 TMEM254 PPP2R3A SLC47A1 LYNX1 SPARC PDE1B PNPLA3 HOXB6 LIMA1 DIXDC1 DZANK1 ALDH2 NXF3 WFIKKN2 KLHDC9 NALCN CPE SLC22A5 TMTC2 ALG9 TPD52L1 PKIA CD302 CDK20 BEX3 IFNLR1 ANGPT2 PLEKHB1 SEPTIN11 SHROOM3 MS4A7 C8A FMO4 GFRA1 PM20D1 TSEN2 GDA MYO1A ZNF365 C8B ACADSB FAM3B ANOS1 ZNF503 DMD FDX1 CXCL3 TMEM130 PNPLA4 XAGE1B LYPLAL1 CC2D2A JPH4 CPED1 IGFBP2 FTCDNL1 CXADR ECSCR TEX14 BCAR1 PEBP4 COLEC12 ZMYND12 FOXP2 CLCN4 ICOS GPD1 KCNAB1 DTX4 NDN SLC24A4 TLR7 ENPP3 EPB41L4A GPR180 PKDCC FFAR4 AOC3 WLS ACKR3 CAMSAP2
Column: 12931_2020_1544_MOESM10_ESM.xlsx-QP_AM-GeneName
Caption: [58] being exclusively expressed in eosinophils in the deconvolved asthma data (see Additional file **10**)  Additional file 10. Genes whose expression was found to discriminate eosinophils, neutrophils and macrophages in asthma sputum

Genes (136): CD300E ISG20 PGGHG GBP5 KATNIP CREB5 IL1RN RUBCNL ALPL CEACAM3 PID1 MYBPH PMEL DRGX FPR2 PLAU IL1B INSL3 SLAMF7 PACSIN2 AMZ1 PROK2 VCAN GPR162 IFIT2 TRAF1 IGSF6 CXCR1 HSD11B1 MYOF RASA4B LMTK1 TNFRSF10C LGALS2 CAMK1G RESF1 RSAD2 DUSP2 CYP27B1 LILRA4 COL4A2 DEFA3 FCAR PLA2G7 NIPAL4 P2RY13 SPAG9 CSF3R DOCK5 ANXA6 LILRA3 LRG1 NLRP3 ETV7 PI3 SELE HAPLN3 LILRB3 C11orf96 LILRA5 KCNJ15 JAK3 DYSF USP10 MARCKS MAMLD1 FCN1 SEMA6B SBNO2 PBX4 GCH1 ANKRD22 PTGS2 CCL15 PLIN5 COL6A1 CXCL8 GBP2 MFAP5 CXCL10 TNFSF13B IL18BP GLT1D1 A2M STAT1 CDC42EP2 ZFP36L1 SCARF1 ADM COL6A2 IL6R SLC25A37 IL27 AKNA BTNL8 SOD2 GSDME STEAP4 APOBEC3B HPSE PRDM8 LILRA6 CSGALNACT1 ORM2 SLPI ADAD2 ZNF710 PLIN4 IL4I1 CAMKK2 BATF2 TNFAIP6 SDS ORM1 SFRP2 SPATA13 TIMP3 IQCN GPR84 CD274 PFKFB3 MREG MEFV ANKDD1A PDLIM7 NEURL3 PTGIR CEACAM4 TECPR2 VAMP5 CNIH3 APOBEC3A MET KREMEN1 MMP14 ZNF507
Column: 12931_2020_1544_MOESM10_ESM.xlsx-QP_NG-GeneName

Genes (245): ANKRD18A DAPK2 RHOBTB3 CEACAM1 PIP GRB10 TACSTD2 KLK8 MAOA SMIM1 IRAG2 RAB37 GFI1B CCR3 ADARB1 GALNT3 MAX SH2D1B STK26 FCRLB TMPRSS11A OLIG1 KLF5 TIAM2 FAM124B THBS1 ASB2 CD69 ZNF395 FHL2 DACH1 VSIG2 OXER1 FLT3LG PGLYRP1 LIMD2 ALOX15 RAB44 EPN2 CORO1A KRT18 KIF21B CLDN4 DGKD EFNB2 RFLNB AREG CKLF PLAAT5 CLC CEACAM7 SCNN1A SMIM22 SHISAL2A P2RY2 TFDP1 BICDL2 MYORG KCNH2 FGFR2 CCL4L2 CXCL17 STARD4 GOLGA8A XKR8 IL2RA SDC1 CEACAM6 RNASE2 GPR160 ITM2A RHBDL2 SH3D19 CAMK1 C19orf33 SOCS2 MPZL3 FAM117A LGALS12 RAB33A FHL3 IL13 TUBA4A ERBB3 GDPD3 LIPH PILRB F3 LRRC17 GPR171 IL17C SMPDL3B ADGRG1 H1-3 SIAH2 LLGL2 SPACA6 PTPN22 MSI2 VSTM1 TJP3 TRIM29 PPP1R13L TRAF4 TEAD1 DSP AOC1 CCL26 DENND2C ADGRG5 SACK1D MCTP2 VGLL1 CEBPE CNR2 DUOX1 TRAF3IP3 TPST1 ID1 CREB3L3 NUAK2 SFMBT2 PDE4D SIGLEC12 H1-4 PRSS33 CHD7 FRAT2 STXBP5 RIMKLA SLC24A3 LTC4S GATA1 TMPRSS4 IL4 SMPD3 HIC1 SAG ADGRF1 HDC SYTL1 SH3BGRL2 MUC22 TSPAN18 TRERF1 SOCS1 TLCD3A KRTAP3-3 RNASE3 DUOXA2 LMTK3 MARCHF3 AURKA P2RY10 AK2 TARP INAVA RGS18 FADS2 ACTL10 NDFIP2 ATP2A3 H4C2 BIK SUSD3 LIPE SEMA7A EEIG1 PTPN7 PRR5L TOX2 SYNE2 RUNX3 P2RY8 CEACAM5 IL5RA ITGB4 TCF7 BIRC3 IL3 GCNT3 CGN SFN C21orf91 KLK7 BANK1 IL3RA SPNS3 FAM3D P2RY14 GAPT PRKCZ HRH4 SLCO4C1 PERP SYNE1 BACE2 ADORA3 SMAD3 FBRSL1 MSRB3 CKB S1PR1 RASD1 S100A2 HIP1R ACAP1 H1-2 RASAL3 IL33R CACNG6 RAB3D PYROXD2 AGFG2 FFAR3 FSTL1 GFOD1 KCNJ8 SEPTIN1 NFE2 VSIG10L CD96 S1PR4 CRH TKTL1 PLS3 KHDRBS3 PTPN3 TP53INP1 PTGDR2 UGT2B10 PLAT PHEX LYL1 GNG2 COL9A3 TM4SF1 GPR35 SIGLEC8 CD24 ADGRG3 CTTN PANX2 TMIGD3 ZNF44
Column: 12931_2020_1544_MOESM10_ESM.xlsx-QP_EO-GeneName

Genes (811): CD1D GPRIN3 S100A5 FAM20B CECR2 KIAA0513 DDX6 SERINC5 PRKD3 ARFGEF1 CHST11 SPON1 TDO2 UGT8 ACY3 GPSM2 DOCK7 VAX2 ACP2 TRIO CLMP CPE SHCBP1 GPR31 CACNA2D4 CACNA2D3 PRRT1 HMGA2 TBC1D22A RAB7A RHOBTB2 ZNF862 RNF149 SLC25A18 STON2 FANCA FRMD4A SHQ1 MND1 C19orf38 ZNF875 ERC2 TBX6 HOXB9 OBSCN CLMN XRCC5 IL27RA CCDC12 HTT CUX2 PRR23A PCNX2 SEMA6A MYO10 TCEA3 PERM1 CDS1 ATF1 TEAD1 MAP9 HK2 DYNC1LI2 CCL8 THNSL2 CDH5 KIF13B PIP5K1B HOXB7 YIPF4 AMBRA1 TNFRSF17 TMEM43 TRHR ETS1 ROPN1L NUP93 PDZD8 MSH6 MYO1E EPHA4 EBF3 CAMP FNDC1 S100A11 ETV6 CD1C TENM4 MIS18BP1 LPIN1 WDR27 CCDC149 SHROOM3 PROSER2 MCOLN2 HHLA2 OLFM3 EPHA8 CHPF TNFRSF1B FNIP2 NPAS2 CD2 MYO1G UNC93B1 CD93 OR5P3 PPARGC1B MEAK7 CLIC6 FBXO46 CDC42BPB WDFY2 FOXF1 NIBAN1 SLC22A5 TAB2 AIG1 MSI2 STAC MANEA RSPH3 PLXNA2 KLK4 LMAN2 BMPR1A GNA12 SKI RBMS2 MGAT5 ZNF48 HSD17B4 KLF7 ZNF121 SERPINF1 TMEM132D CHRNG NHLRC4 CBX1 DSE VPS26C LYST IL20RB BMP7 EIPR1 NOC2L NCAPD2 TRRAP H3C11 CREB5 FOLR3 CD9 NXN NRIP1 DAPK1 NEIL3 C1QA CAMKMT BICDL1 SNAI2 RPH3AL SLC11A1 SLC5A8 STX6 RUNX3 INPP5B GPRC5B TULP1 SFT2D3 NR0B2 ACSM5 GRID2IP EHD4 FAR1 MOGAT1 SPEN TLN2 ECEL1 EPX ZNF589 TRIM8 DAPK2 SNX10 RAB20 SLC4A5 SLAMF1 BCL2 SYT8 EHF HECA VNN1 TMEM60 P4HB DIP2C CYP4V2 WRAP73 PLEKHO2 RSAD2 RRM2B DNA2 ATP6V1F STK24 PPFIA4 GNB1 NACC2 VMA22 GTF2H3 PIK3CG TMTC2 HLA-DQB2 TMEM190 CTSZ GBP2 PADI3 CEND1 SP6 SLC23A2 STK35 GNAI1 LYL1 KCNH3 TTC29 PM20D1 LYZ GMCL1 CCDC57 DPPA5 C4BPA FAM90A1 ZNF385D PGA5 FPR1 JADE2 EXOC2 SNTB1 TP53RK ATP6V0E1 VMP1 GNAQ HLA-G COL7A1 PRKAG2 PKD1L3 PXT1 CCL22 LHFPL2 ALPK3 ZMIZ1 GABRG3 WIZ KRT36 NOD1 ZSCAN16 IFITM1 RIN1 CCL13 CLDN11 ADAMTS5 BNC2 TBCD MR1 SNX29 FAM53B CHST3 FBXL18 KLHL28 ETV5 MNDA JAZF1 LY96 SLC27A1 SPARC PXDN DICER1 GRIP2 TTC7A ZFYVE26 RIN2 CDH12 HEXA TMEM131 AIM2 SPIDR EVL SH3BP4 TPRG1L AKIRIN2 NTM TMEM165 CHSY1 HTRA1 MAML2 DOCK4 NAT16 HP1BP3 VWF GAS7 THBS1 KMO NKAIN4 COMMD3 ESR1 PTH1R BRAF CPNE5 GOLGA3 RNASET2 SCNN1A SPINK7 PLBD1 SLC9A1 CTSK NUP160 TRMT10C WIPI1 PLXNC1 PLA2G2C SASH1 HUS1 SPTBN1 MMP17 XDH CEBPE TRAPPC3 MFSD2B SAMD8 IL7R LRP2 SPATA21 VWA8 FOSL2 MAP3K13 CAMTA1 RNF44 TNKS2 PLAAT1 CACHD1 ZKSCAN1 PDE7B UNK CPM POLR3E EXOC4 JPH3 ARID5B PTTG1IP ADARB2 MTHFD1L CDHR1 TTYH3 TAOK3 DEFB121 TNF GTF2E2 TNIP3 RIT1 TRABD2A SOSTDC1 DENND2D CHRNA6 ARSG MAP3K1 SCAMP5 NPC1 TM4SF19 FAM13A SHB DUSP3 OTUB2 RCSD1 ARHGEF10L TNFRSF21 FER TRIM31 SLC5A4 EPHB3 STK32C MRTO4 IGF1R DCP1A SYNPR PRORP TREM1 DRC9 CREG2 IER5 SND1 UBXN11 PI4K2A HOXD8 SIK1 ZBTB32 HIVEP2 CSMD1 DCDC2B UNC5C TSGA13 IQGAP1 INPP5A NUDCD3 SH3PXD2B CD86 ICA1L TENM2 LRRFIP1 SAMD11 PTP4A1 PCDH10 SPRY2 TUBA4A GPR157 TRIM25 LRMDA NLRC5 PGA3 AGPAT4 GAREM2 TONSL SPOCD1 CATSPER4 NEUROD6 HS3ST2 COQ8A BHLHE40 CYP27A1 AQP1 JAK1 DENND2B FABP4 PRRT4 GXYLT2 MGMT CHST1 CDKAL1 LIAT1 C5AR1 SNX33 TM4SF4 PTCD3 RXRA TCERG1L SH3PXD2A ARHGAP45 FBXO30 MUCL1 TLDC2 STK3 SLC45A4 FFAR4 SSH2 PSMB2 RASA3 AKR1D1 IL17RD RTP2 C12orf76 TTLL10 PPM1H TSNARE1 DOT1L CCDC92 BPI MYH15 CRISPLD1 TMEM174 SORBS3 CLEC4E SDR42E1 FHIP2A TBC1D1 IGHMBP2 TRMT6 CLIP4 STAMBPL1 SPINK8 GRHL3 C1orf174 GPD1 ACTL6B GABARAP S1PR2 WSB2 BCAT1 TRERF1 SLC12A8 ARHGEF26 CCL25 PNMT CDC42EP3 DAP CHST15 ALK LGALS3BP ITGA2B CNTNAP4 CHD5 KLF13 LPP P2RX7 POR SHROOM1 SKIDA1 EHD1 PKP3 FBXW7 PPP3CC MAML3 DCSTAMP ZBTB48 SDAD1 MACC1 DUSP5 PRTG TMEM163 RBP4 SORCS2 LANCL2 SLC38A9 DNALI1 AUH TIGD2 WNK1 PDGFC RAB3C SMYD2 UBA7 NMI TMEM202 OVCH2 SH2B2 TMC1 HLA-DRA ADAP1 CD226 KBTBD11 SLC9A3 GMFB CDK15 SIGLEC16 GIMAP4 TEX2 CCNY UBE2Z PPFIA2 ADAM10 HRNR EPB41L1 TXNDC11 MPEG1 DTWD2 UBE2G1 GAK SAMD12 CFAP61 IGFBP6 CCDC85C RBFOX3 B3GAT2 SELENOV IVNS1ABP FFAR2 WDR49 KSR1 KRTAP4-4 CNPY1 CCR2 TRIM28 ECHDC3 IMMP2L PINK1 EMP3 TM4SF5 SNX27 PRG2 DENND3 LETM2 CARS2 OR5AU1 WBP2NL MARCHF7 SLC10A6 DAB1 ROBO4 NMUR1 NR1D1 PELP1 RNF169 CALHM6 PCYT1A IL18 CDH4 PCK1 ARAP1 EHMT1 AAK1 SPTBN4 ASCC1 ARHGAP10 BLK FMNL2 MAN1C1 TSBP1 CSNK1G1 OR2W1 SFSWAP SNX25 MARCHF6 LPAR5 GALNT2 TM4SF1 MRPS15 VKORC1L1 JAML LAMA5 PDXK NUGGC DNAJB6 KDM4B RPGRIP1 SMCO4 CFAP251 NUBPL RHEB GFI1 GIMAP5 CCR1 ABHD18 FLRT2 PDCD1 DNAH7 HCN2 TIMP2 STMN3 SPATA24 RRAGD GSDMD ALOX5 SSUH2 C2orf80 HIVEP1 CHD7 ANKRD11 CPSF4L COX19 AMIGO1 THRAP3 VAMP5 DCUN1D2 ERCC4 NPFFR1 NECTIN4 ZFPM1 SLC20A2 SMAD7 GABARAPL2 IL20 NRIP2 TMEM232 CCER1 IGFBPL1 TMPRSS13 FCER2 ATP10A SLC9D1 OLFML3 RGS6 HDAC1 CCN2 TTC32 SFRP2 UTP4 GPR160 FYN ZSWIM5 ZNF440 FCGBP ARHGAP35 SBNO2 UBE2L6 TTLL3 TRUB2 CLIC4 CD2AP USF3 TNRC18 CLEC1A AGBL4 KCNIP4 NAV1 RAD51B LAMB1 ARMC2 GOLPH3L B3GNT3 GPR176 ARHGEF28 SDCCAG8 TMEM52B PTGER4 RIMOC1 ROBO1 DHX29 MEFV CCDC183 ADGRA1 TEX12 AFG2A IRF8 GMDS FBXL16 FRG1 TASOR2 ARMH1 CYP2W1 LILRB1 CHCT1 RCOR1 TMEM242 DCBLD1 NANOG CAPZB HLA-DOB HLA-DQA2 DYNC1H1 PRDM9 GLI4 AKAP10 OTULINL CUL1 SEMA4B KCMF1 LPL ATP9B CLEC16A ERGIC1 ZFAND2A PLA2G12B ARHGAP12 ADAMTSL3 RAB40B REEP4 JCHAIN KRT16 KIFC1 CD300E STAG1 LPCAT3 CUBN ECH1 RBKS IGFL3 DDX60L ATP8A2 STK39 SARM1 SCN11A SLPI ITGB2 ANKRD33B RAP2A AGT FAM20C PTGER2 ACSL1 HDAC4 FAM178B CXXC5 TMEM150B PTPRE DNAH17 LSM2 THBS4 HOXA6 C1QB SNX8 SEC16B MED27 MAP1LC3C CPEB3 ATP4B GALNS CDA CPQ TMPRSS6 COQ2 KRT6A KIF5C LMTK1 CNIH3 CDC42EP2 ITGA8 GOLGA5 MARCO SLC1A7 EXD2 NACC1 PLCG2 CD80 VPS37B IQGAP2 TXNIP C2CD4A ZNF264 HLA-DMB ARF3 TOR1A NINJ2 SIPA1L1 CDC42EP4 SPTBN2 SBF1
Column: 12931_2020_1544_MOESM3_ESM.xlsx-DMP_mixed_asthma-UCSC_RefGene_Name
Caption: A comprehensive compilation of results is provided as Additional files 2, **3**  Additional file 3. Results of the differential methylation analyses on the CpG level

Genes (1893): ADAM10 ALG1L2 LIMD1 PRPF8 STK40 OLFML3 CST7 SLC38A9 MPP7 SPATS1 LANCL2 ZSWIM1 FAM163A FBXL7 DRC1 CRAMP1 ARRDC4 CEBPE TNKS PRKCE GATAD2B ERCC6 S100A5 IMMP2L CIMAP1B ACKR5 TBC1D4 EBPL POLD3 MSI2 ZNF148 AGPAT5 SDCBP2 CIITA SEMA4B COL5A3 C6orf89 DAPK1 TRIM27 LDLR GDPD5 ERCC4 ETS1 TVP23A DUSP5 CD5 CLMN SBNO2 NDUFS6 ELAPOR1 CCDC57 BASP1 UCK2 ZBTB8A DCTN2 GALNS WDFY2 CDKN1B SLC16A4 TSBP1 SERGEF SURF4 GDPD4 LCN2 NOTCH1 GRK5 STAT5B CAPN2 ADORA3 NHERF1 CCL8 GSTA3 DRC9 NOTCH4 PRKAG2 SASH1 ADAM17 LYZ FAM20C EGLN1 SH3RF1 YIPF4 NXN PDLIM2 CCNY GPR157 ABCB10 STK35 PDE4D GALNT2 ANKRD33B RASL11B MLLT1 SYCN SAA4 SERINC5 VARS1 WDR27 CYRIB RIN2 SS18L2 OGFR HHIPL2 ABCC2 LETM1 DOCK2 MAP3K1 HNRNPH1 RXRA SAMD3 ST3GAL2 NAA25 GALNT7 SERPINE3 CBLN3 ZNF366 YPEL2 CD226 CRADD GGT1 HDAC4 MTMR7 STING1 NR5A1 XYLT1 ZNRF2 CHIT1 CPSF3 KBTBD11 DENND4C MXRA8 C5AR1 P2RX4 TMPRSS13 PTCD2 TRIM25 YWHAG PIP5K1C RALGDS GPR4 CPQ MYLK2 TMEM209 STK24 GNA12 CNDP1 SLC19A1 RARG TOX ABTB2 CPNE2 TBC1D16 ARMH1 MR1 IQGAP1 GMEB2 FCRLB PBX1 RRAGD ISL2 IRF2 HRNR CBFA2T3 GALNT12 TMEM63A GORASP2 GPAT4 ANKIB1 EXD2 HLA-DMB POLR2C ZNF354B FARP2 BORCS5 NPHP4 TREM1 DUSP22 TNFRSF10C GPSM1 FNIP2 ZNF718 SARM1 CDH5 SLC17A9 FAM174A ANKS1A CCDC92 WDR49 BCL10 PELI2 JARID2 AHCY ALPK3 WDR70 GHR SLC46A1 CERS6 SLC9A1 LRP11 MPZL3 LDLRAD3 KLHL29 FAM180B ZFYVE28 SMIM3 VKORC1L1 NFE2 VASH1 GPD1 TRIM8 OLR1 ZNF704 KRT6A PDLIM1 CEP162 DRAXIN PCMTD1 PDE11A IGFL3 PEA15 CHST11 RAB11FIP4 LEPROTL1 PI4KB LFNG PTTG1IP KCMF1 ARHGEF26 DPP6 NISCH CD2 HLA-DPA1 LMOD3 ARHGEF10L SDC2 TM4SF1 UBASH3B MAML3 TREML4 CAPN1 APMAP BTNL2 COL23A1 TECPR2 SIK3 FTH1 HERC1 MFAP4 HLA-DRA TENT5C ARSJ SNX33 SEMA6B OLFM4 ZCCHC4 ARFGEF1 TNIP3 ERMARD RP1L1 TECR MAML1 MPC1 PRTG LTBR CARS2 GLTP MYH10 CKAP4 CACNA2D4 CDO1 CPNE5 CAMSAP1 CASC3 CCL16 MCM2 CALHM1 ARHGAP31 TSNARE1 KLF13 NRIP1 CEACAM3 ASIC5 TNFRSF21 ZNRF1 JOSD1 LYST LPGAT1 BLK CRISPLD1 SCNN1A HLA-DQB2 TENM4 FLOT1 TMEM184A MTA1 HELZ GLIPR1 ATP6V1B2 PRTFDC1 JADE2 PRSS23 NUB1 HMG20A RNF144A C1orf174 CNR2 ULK1 TTLL5 CAMTA1 IFT140 TRAK1 AFF1 RAB38 CLTC PLAAT1 PLXDC2 ZBTB38 TBL1XR1 GLDN FAM186A TG SNTB1 PRIMPOL USP34 RADIL CDS1 RCSD1 TBC1D10A CPNE3 VPS18 BMAL2 NPFF NYNRIN POU2F2 TRIP4 MGAT5 METRNL SERPINF1 COA8 KIF1B LARS2 RHEB ATP6V1C1 KIF3B GABARAP CBX1 RPRD1B PCDHGA1 HMOX1 ASAP1 ARRDC2 MFHAS1 WDR64 ARNT2 STARD9 ASB1 IRF8 LMO4 SLC25A20 PDE6A SHQ1 ACSL1 AHDC1 RIPOR1 SOCS3 PRDM2 ASPRV1 ITGA2 SCAND3 PIGL ZYG11B TAP1 TMC1 FKBP15 TNRC18 TK1 RAB40C PRKCH SLF1 SVOP RNASE10 ZNF862 COTL1 KIAA0513 ZBTB2 KLF11 ADGRA2 CFDP1 H6PD CRACDL S100A2 RFX7 TMEM37 GRAMD4 FHAD1 ATP9B MAN1C1 MAP3K8 CYRIA TNRC6B TSFM GNB4 UBR1 ETV6 ZDHHC2 RAD52 TAMALIN PXK S100A7A RIMBP2 CD22 PIP NUP210 MRM3 ZNF280B APOBR GNAI3 TMEM120B DIP2C GALNT9 TERF2 PPM1H XRCC5 ZFYVE26 PLEKHA8 FRMD4B MVB12B DHX8 DGKQ KDM4B RWDD2B TARM1 KIF21B CCL18 NUCB2 IL16 STON1-GTF2A1L PHLPP1 TRIB3 RPS6KA1 MYO15A PLXNC1 IL1R1 TBCD UBE2Z ANO2 AOC3 FGFBP2 SDCCAG8 MINDY4 PLA1A MCU LAMA5 UBA7 RALGPS1 SH3BP4 CCDC85C LRBA SORL1 F12 PIK3C2B RNF217 EHD4 CDH1 CSF1R NCKAP5L IQGAP2 TNFRSF9 NPLOC4 QPCT ATP8B4 NOD1 EEFSEC PIGR AADACL2 IRAG2 LOXL1 MYO7B CUEDC1 MARCHF3 TM4SF19 MPEG1 HBP1 CD300LB TPRG1L IL40 LRRC74A NEDD9 FUT4 ANKRD28 SPACA6 RIN1 TGFBI DOP1B QSOX2 QPRT DRC10 ATOH8 HOXC9 NADSYN1 S1PR2 OTUB2 NR2C2 SLC16A1 RAB7A ZNF668 TUBGCP2 EPHA4 CTRB1 ZC3H12D PCSK5 ADGRD1 PLA2G12B RAD54L2 TXNIP GRK2 HMGN4 CCDC146 CUL3 VWA8 GLCCI1 TMEM190 FMNL2 PRKD3 KATNB1 MIPEP KPNA5 STC2 ZNF335 MYCBPAP PSD3 GNAQ LMNB2 ARHGEF28 ADGRB2 PDXK STPG1 MYCBP2 NUMA1 POR KAT6B PCNT YOD1 COL9A2 OTOF DNASE1L3 PARP10 HAUS6 PCGF3 NKAIN4 VPS37B NBEAL2 TIMP2 PLIN2 ADGRG3 PIAS1 EHF C6orf47 UNKL WRAP73 STAC UPK1B SPACA1 SORCS2 TMEM202 IQSEC1 AHRR CCR7 SLC1A2 TSPAN2 DUSP14 SVIL KCNJ5 KRT36 ERO1B RCVRN STX6 CHID1 INTS13 CHMP7 PARP12 PXMP2 SEC22A FHIP2A BMPR1A VAV3 SPINK7 SLC7A5 TMEM165 EIF4G3 FAM193A DCUN1D2 PITPNM2 C1orf21 SGMS2 ACAD8 SLAIN2 P2RX1 IVNS1ABP FRMD4A KLF5 SKAP2 CD180 COL9A3 TOGARAM2 ZMIZ1 DCAF4L1 SMARCC1 PI4K2A ZNF48 CUBN TRRAP NAV1 FPR1 NELFB FABP4 RAD51B SH3PXD2A BICRA NTAN1 RORA LSM14B CARD19 ZSCAN16 C20orf96 EIF3A TASP1 M1AP SEL1L3 WIPF1 PADI3 CLNK CYP27A1 UBR4 GIMAP5 TNXB CTSK ASPSCR1 PADI2 TXNRD2 ARHGAP18 RASA3 PLA2G2C ELK3 ANGPT4 GMFB RALA NEK7 ARF5 TAF5L GPR158 CACNB3 SESN2 ARID3A CEMIP DDX10 PDGFRB RINL NLK MEAF6 CCSER2 PLXNA2 MYO10 TAPT1 TMC8 ITPRIP MAPK13 CLEC1A EAF2 ARF3 BHLHE40 EHD1 RBKS HSPA5 RHOBTB2 GTF2H3 ZNF212 STX11 LASP1 TRPS1 LRMDA LRG1 SPMIP2 NME9 SSH2 PPP1R3B DOCK10 GNB1 WWP1 TRIM26 SLC11A1 LSM2 LPP UBXN11 TMEM182 POLE RNF169 AEN CMTM2 GMPR CDH23 SERTAD2 GPR31 LACTB2 RIPOR2 IL7R SLC25A37 HPS4 CALR ARMH3 LPAR5 MRTO4 CHSY1 SCIMP MLNR PBRM1 DCSTAMP JAK3 DEGS2 ISG20 IRGQ PXT1 GFI1 TBC1D1 ARHGDIB AKR1D1 CD80 ELOVL5 KCTD10 C19orf38 UVRAG SAMD8 SBF1 ITPR2 SLC12A8 MINPP1 TMEM144 MEFV PPP5C MOGAT1 G0S2 NCLN MRPL16 PLXNA1 GPR137B HDC GABARAPL2 TSPAN32 ZNF516 CHRNA6 RIPOR3 PDZD8 CCIN MAN2A2 RYBP MSRB2 KBTBD2 MACC1 PIK3CG PEAK3 ABHD15 RFTN1 PSMB2 MYO5C GPA33 PLAC9 ABCC3 C1orf105 TNFAIP8 SUSD4 CAB39L CPE RBM47 SUGCT HECA TMC3 CELF1 DLK1 PPFIA4 KCNK10 NSUN4 DENND3 NOTCH3 ANKLE1 MCOLN2 EPB41L5 SLC20A1 TRAF2 PTEN FCER1G CLEC4E ARHGEF10 TBC1D8 TNS3 ECHDC3 TBC1D2 DHRS7 ZBTB7B NECTIN4 HEXA C2orf80 FAM89A KCNB2 COL14A1 TOP1MT HLA-E ZNF827 CHD4 PKD1L3 CACNA2D3 CRYBB1 RGCC GRIK5 GTF2E2 MTMR12 TAB2 WIZ TBC1D20 LYRM7 TMPRSS6 AP2A2 ERC2 LRIG1 RORC WFDC9 IL17RD PEX14 ZMYM4 RALB CPNE6 PFKFB4 SLC25A42 GNG7 KCTD17 ZNFX1 ELANE PLCH1 TMEM278 TNFRSF10A SGK1 SGF29 CHIC2 SNX29 CETP UNC5B MACF1 TMOD3 TNS1 MAP4K2 NMNAT3 LARP4B LAPTM5 P4HB KLHL18 SRGAP1 SUFU MPPE1 TRPV2 TMEM242 SPTBN5 SPTBN1 RSPH6A XXYLT1 VMP1 ABCB6 NR1D1 UBE2O C1QB C3 MARCHF6 CEBPG DNAJB13 GRHL1 LAMB1 NPC2 SOAT2 STXBP6 SPIRE2 CLEC16A SUSD1 TEX2 FCSK AFF3 PACC1 SLC9A9 PIK3R2 TMEM60 SFXN1 ARL2 TXNDC12 ROGDI UBR5 FAM219B TUBA4A GPATCH8 CD86 TMEM167B LAMC3 ZNHIT1 CEP41 LAPTM4A ZC3H18 GPR161 CCL25 FOSL2 COPRS GPRIN3 PRR16 DHCR24 FEM1C TUBB1 PDCD1 FAM107B TRIM35 HHLA2 C11orf42 ORMDL3 VPS53 UXS1 GYG1 UNC119B MEAK7 CAPN15 GLTPD2 GAPT B4GALT5 SEMA3C TNFRSF17 WASF2 CCL22 SLC16A8 PLXND1 CP LRRC41 MNAT1 GRN LUC7L2 MAST3 SGMS1 TASOR2 CHD2 CXXC5 KIF1C CABLES1 STK3 FLVCR2 CHST15 CD3E CUX2 MAP3K6 SFT2D3 SLC26A1 BIN3 IL20RB ACP2 TRPM1 BCL2 PLA2G15 DDX60L ETV5 SLC2A5 PRDX6 PLIN4 GREM1 BEAN1 HAVCR2 TPPP ASXL2 OR13A1 UBIAD1 S100A11 ZFP36 MED13L KCNE1 RUBCN ZFAND2B TBC1D10C ITGB3BP CREB5 SLC1A7 FBXO46 ZBTB20 CORO1C C1orf216 PYCR2 RNF44 NHSL3 CLCN6 MICU1 RFFL ATP6V0E1 EMC1 CRTAC1 CPOX PDXP GSDMD NUP107 SLC36A1 STAB2 ANKFY1 GPR65 PKD2L1 NPAS2 MBTPS1 SUB1 USP10 SORD PAG1 ACADL NTN1 CLYBL GPR160 LPCAT1 DOT1L METTL24 RNF145 HIVEP1 ITLN1 ARHGAP15 ADCY9 RAB27A HUS1 ZAP70 TEAD3 LYPLAL1 SOWAHA FPR3 CERK LSP1 PHAF1 ERI3 ZSCAN25 VGLL4 EEPD1 PIP4K2A SP140L SELP FFAR2 ELP3 CCDC30 DERA MYO1E BRAF ITGB5 SRGN GSAP CIAO3 GFPT2 RGS10 AKAP10 BFSP1 HTT HK2 HSPA4L DYNC2I1 SH3GL1 FAR1 RPA3 KRT16 AIG1 PLXNB2 ATAD2B DNAH17 TMEM150B PCARE NCOA2 GADD45GIP1 UNC93B1 KCNA3 SULT6B1 QDPR NARS1 MICAL2 SLC12A7 TMEM175 ST14 EHMT1 RBMS2 SLC38A11 ATG16L2 AGPAT4 STOML1 TELO2 CASR TM9SF4 MYO6 CD300E CHCT1 PRKCA IKZF5 ACY3 RIN3 NT5DC1 WWC2 NAPB ADAM30 EFNB2 NWD1 DDAH2 RGS6 NUP93 HERPUD2 NEO1 PTCD3 CTSZ SRSF7 TWF2 NKAIN2 NT5E TXNDC11 NAPA XPO6 NGFR FBRSL1 HLA-DQA2 NR4A2 SMYD3 SPIDR ZBTB12 CROCC TOR1A ATG5 CHST3 RARA DENND2D KIF5B KLF7 BAHCC1 CPLANE2 SHROOM3 TGM7 FAM13A CAMKMT TNC NSMCE1 XKR6 SPMIP3 RBP4 KRT12 POMT2 CHD7 PACS1 CABIN1 ACSS2 AOAH CDKN2AIP SHE SCD DOCK5 ESYT2 PIP4P2 TRIM15 AGT STX12 PRPSAP1 TDO2 TBC1D22B TRIO DCBLD1 TRANK1 ZNF282 ARHGAP45 ZNF121 RSPH3 AGO4 DEFA4 DZIP3 PGAP3 DUSP16 MKLN1 TNF NPC1 DUSP1 ACSF2 RTP2 BMP6 RAB20 PROX2 FOXO1 DAP PPARGC1A SPDYC ZNF264 LGALS1 NHEJ1 CEACAM8 C1QA FAM234B OR10P1 PIP5K1B MPO SLC49A3 C12orf76 ABHD18 WDR20 AHCYL1 CEP72 OTUD7A KIF13B LILRB1 GSTO1 EIF4EBP1 USP54 CD19 NFKBIA SERPINB10 CCDC12 ZKSCAN1 PMVK B4GALNT3 KCNT1 PRTN3 VWF DPYSL2 IQGAP3 ROBO1 RHBDL3 MYBPHL CBS GAS7 F2RL3 KCNH4 IFFO2 NKAPL RPS18 FYCO1 TMEM266 RAB37 ACACB KANSL1 COLGALT2 GFOD1 S100A6 SEPHS2 SSBP2 CFAP46 TRHR ASH1L ZBTB46 ZFPM2 SLC43A1 HSD17B12 ZCCHC14 MPHOSPH9 SIGLEC16 COQ8A CCL13 CMTR1 ATP9A S100A9 ANKAR NUDT3 ARRDC5 CMC1 CCR1 RAC2 LYL1 PRORP RAB19 DTX4 EFCAB8 REEP4 UBE2F PTGER2 NRF1 PSMB7 ANAPC10 IER5 MARCHF7 MCPH1 SLC22A25 SPON1 PLEK2 CAVIN1 ERGIC1 SLC20A2 LGALSL STK10 TMEM232 PTDSS2 CREG2 RAB22A MARCO DNAJC5 FOS INPP5E ADCY4 NANOG CIROZ IL23A SORBS3 FARS2 MEPCE EMP3 RAP2A SLC7A11 MGMT ZFYVE21 PLEKHO2 PIK3CD GCNT3 ANKFN1 CFAP95 SLAMF8 ULK4 TLR5 SETD1A DOK2 CUL1 BCAT1 PIEZO1 ZZEF1 C12orf71 NFIX USP31 SPOCD1 VAC14 COG3 RMDN3 AFG2A CD1C SLX4 MYO1G SLC44A1 SPRED2 TRAPPC12 DCDC2B PCIF1 STAMBPL1 LMO2 HORMAD2 GPSM2 PIK3R6 SFSWAP AMBRA1 CYP4V2 JAKMIP3 LY6D CALM2 ADAP1 CD9 MMP13 R3HCC1L SORCS3 SLC45A4 TOMM70 ICAM3 MX1 CD7 STON2 KCNN4 DPPA5 DHODH GCLM SBF2 MAP2K2 MOB3B COPZ1 SGK2 NACC2 EPB41L1 RDH5 BTBD2 TNFSF4 XKR5 ZNF875 BAG3 WDFY1 TMEM154 FGD4 FRY PRKG2 SLC9D1 INHBE ACOT2 CCL3 NINJ2 BAIAP2L1 PRG2 PAK2 TBX6 TP73 RARRES2 ARMC2 EPAS1 PLBD1 ANK3 B3GNT7 CNOT10 HTRA1 PDE7B KMO LMTK1 USP35 S100A10 DBF4B ANKRD22 BTN3A2 KAZALD1 EFR3A GCSAML PKD2L2 LMF1 CAPN14 HINT2 MAP3K13 RPH3AL CTSG CCDC88B MGP NAMPT DLG2 IQCF5 SNTG1 SLC27A1 ZDHHC17 EHBP1L1 PELP1 DCAF5 GXYLT2 LATS2 EVL EPHB3 KY DNAJC3 ELOC RAPGEF1 LMAN2 ZFPM1 ARHGAP22 EGF PPP2R3A IL1A SRC NEURL3 SLC23A2 KATNAL1 SCAF8 BCL2L15 FGR AP3S1 INPP5A FBXL16 FANCA ST6GALNAC1 S100A16 ZSWIM6 CLIP4 ADAMTS12 CEP192 POLR3E DSE THEM5 SLAMF1 PNPLA2 AAK1 DNAH10 COL4A2 FOXS1 EIF2AK4 MYO1H CDC42EP2 WNK1 TMEM131 ARHGEF3 ANO7 ARHGAP24 CELF6 IKBKE SLC17A2 TTC7A LCN6 LMX1A CDA TTYH3 MYLK3 ARHGAP10 LZTS2 CRIM1 SMCO4 AMPD3 SLC38A12 SCGB2A2 PLEKHA7 ECT2 TPRG1 NDST1 DCP1A LIAT1 WSB2 ADSS2 TTC24 TAF1B VSTM1 LPIN1 NLRC5 NLRC3 PRKAR2A TMEM163 TM4SF5 ITGB2 TMEM100 FAIM2 TRIB1 SPARC SYTL3 BCAR3 ATP10A LRRC71 PTPRE SQOR PIK3R1 NES STARD6 TENT5B SACK1F CRHBP TRMT10C TADA2B PMF1 PFKFB3 EDEM1 SIK1 SLC9A3 TOPAZ1 SH3RF3 CD1D SH3TC1 SLC51A USP3 GANC GRAMD1B TIGD3 TRNT1 TRABD2A NKTR KDM6B D2HGDH PLEKHG3 ERN1 MICALL2 DMC1 NQO2 CRYL1 HHEX OSBPL10 GPX7 TLE1 GTF3C1 ZNF385D ATF7IP RCN3 PRSS36 TMEM43 PDE4B ZBTB17 P2RX7 ZNF609 FUCA1 MAP1LC3C UAP1 CLIC4 TRIM38 PGAM1 RILP COMT SH2D7 CCR2 CDK2AP1 OPA3 BNC2 WDR97 PHGR1 NIBAN1 FOLR3 SND1 COL4A1 ZBTB18 ATP6V0D2 APOC1 SLX9 SLC25A18 HLA-DOB CDC42BPB CNIH1 CHCHD5 CAP2 IBA57 FADS2 RCOR1 LPL GPC6 PRAG1 H1-8 KIF26B FCRL6 SCARA5 EXT1 ZCCHC24 MFSD6L NSMCE2 RUNX1 ZBTB32 DLC1 YWHAQ MAN1A1 ARID3B PCNX2 ZNF589 ADISSP GTPBP1 CAPZB RAPGEF2 COMMD3 MIS18BP1 MAML2 TNFAIP6 TMEM45B SKI ENC1 LGR4 FCGBP HOXA9 MCUR1 ATAT1 FMNL1 FAM53B CPEB4 ANKRD27 TMEM201 DIPK1A INPP5B SHCBP1 ARIH2 CREB3L2 DAB2 IFT172 IL12RB2 NOC2L LAMP3 AZU1 ALK ARID5B RGS1 MED21 MBOAT1 TP53RK SMAD7 HLA-DQB1 BAZ1B SYNE3 SFTPD ENO1 CCDC97 CCND2 MYCT1 CAPZA2 TCEA3 FER PRSS8 RGS14 MMP8 CYTH4 TAOK3 S100P RAI1 FOXK1 RIMOC1 TNFRSF1B SUSD6 MAP3K14 AIM2 KIF7 MTHFD1L CTSS CALHM3 SCAP NACC1 LY86 GALNT3 SYNJ2 JAK1 CD38 SLC12A9 RSPRY1 IRAK2 KIAA0586 LRRK1 FYN MRPS23 UGT8 STIMATE PTCRA PAPSS1 TRERF1 NUMBL RGL1 DEDD2 GSR CAPG STAG1 E2F3 ME1 ZDHHC18 KSR1 TRAPPC3 SLC43A2 IFNGR1 LY96 SOX18 RNASET2 VOPP1 CYYR1 GIMAP4 ILDR1 LMO7 VPS45 MEGF6 MYO1D DOCK7 HIVEP2 CLINT1 SLC15A4 ANO10 ANKRD11 GMDS RDH10 FBXL18 AGTPBP1 PSTPIP1 CDC42EP3 RPN1 CD93 SH3PXD2B TRAM2 ARID5A ANP32A BRF1 VAMP5 TRAF1 FAM117A SSUH2 KIAA0319L ADPRH KIF5C ACSM5 ARG1 EMILIN2 EMP1 ELMO1 KANSL1L IGF1R CHRM1 CPM CNNM4 CDK15 STK38L SLC26A8 PHLDA3 CYP7B1 CCDC170 LSAMP PTPRCAP DYNC1H1 FAM216B AGRN PCYOX1 THBS1 AKIRIN2 ADAMTS1 RUNX3 SLC29A3 PCYT1A GFM1 SLC37A1 GPATCH2 CD36 TTC33 ZCCHC8 RAPGEFL1 FCRLA SFT2D2 PXDNL SHB SDC3 ZYG11A EIPR1 LPIN2 SH2B2 FAM78A IKZF4 DNAJB6 AMIGO1 ALOX5 DHRS3 WWOX RHOF KCNK5 CRLF1 PHRF1 LCP2 UNC5C EML2 SNX10 EMSY LCN10 AGO1 R3HDM4 LRRC47 EXOC2 SIAH1 RNF149 FTO MRC2 HTRA4 ARHGAP27 VPS52 VTI1A FFAR3 RSBN1L RAB11FIP3 ELL PRXL2A KLHL6 SH3BP5 SERPINH1 PREP PPFIBP2 SCN11A PKD1L1 PSTPIP2 ZNF469 SIK2 ZNF697 CLMP ZFR2 NRN1 IL17RA TEKTIP1 GOLGA3 USHBP1 PHGDH CNIH3 SOCS2 GBE1 POU2F1 TNIP1 SLC4A5 PTGER4 NUGGC CA13 LGALS3BP TEAD1 TRIM31 FFAR4 FOXN3 NADK VNN1 GPRIN1 DCPS CNPY3 C1orf54 MYG1 UNK FAM110B CD6 SLC4A11 METTL8 VSX1 DNAJC10 LHFPL2 SYNGAP1 ERICH1 HTRA3 RBM33 HBEGF SIGLEC9 PALD1 DOCK1 CHRNG ABCA1 RHOU CLN5 PRPF38B SLC35F6 DENND4B QTGAL CD5L KIAA1549L OTOP2 CLDN11 SOBP PPP1R15A
Column: 12931_2020_1544_MOESM3_ESM.xlsx-DMP_mixed_COPD-UCSC_RefGene_Name
Caption: A comprehensive compilation of results is provided as Additional files 2, **3**  Additional file 3. Results of the differential methylation analyses on the CpG level

Paper: PMC7574293 (part 1 of 3)
